Source: Rummagene, which extracts columns of genes from supplementary tables. Genes are given as human symbols even where the study used another organism, and not in the table's order.

Genes (116): ADGRL2, AGO1, AGR2, ARF4, ARHGAP21, ARHGAP24, ARID4A, ASAP1, BCKDHA, BCL11A, BCLAF1, BICD2, C1orf21, CAMK2G, CDC14A, CDH2, CDKN1B, CHD4, CHD6, CHD9, CSNK1D, CSTF3, DEPDC1B, DHX15, DNMT3A, DUSP10, DUSP9, E2F3, EHBP1, ELF2, EPHA3, EYA4, FBRS, FGFR3, FMR1, FOXA1, FOXO1, GAS2, GIGYF1, GJB1, GLIS3, HMG20A, HNRNPA0, HOOK3, HS3ST2, HTATSF1, ID4, ITPKB, KCNJ11, KDM2B, KLF12, KLF15, LGI1, LHX6, LIMK2, LUC7L3, MAP2, MBNL2, MECP2, MEF2C, MEIS2, MGAT4A, MID1IP1, MIDEAS, MYH10, MYRF, NBEA, NFAT5, NR2F2, NUDC, PAFAH1B1, PAN3, PAPOLG, PCMT1, PER3, PFN2, PHF1, PKD2, PPP2R2C, PPP3R1, PTPN12, PTPN13, RAB6B, RAC1, RAI1, RAP1B, RBM12, RERE, REV3L, RSBN1, RSBN1L, RTL3, SDAD1, SDC4, SEPHS1, SET, SLC71A1, SNX1, SOCS2, SP3, SRPRA, SSH2, STAT5B, SUFU, SYVN1, TAF4, TARDBP, TFRC, TJP1, TLN2, TRA2B, TRPS1, YTHDF1, ZFHX4, ZIC1, ZNF503
Column: leu201764x2.docx-1-Predicted_target_genes_of_miR-194-5p
Caption: Click here for additional data file

Paper: PMC5668498
